Paper: PMC7509477
Gene lists read by software from the paper's tables and supplementary files (Rummagene). Names were converted to human gene symbols, whatever the organism studied; row order is not kept.

Column: pgpm-13-385.nxml--Gene
Caption: CD52, S100A12, and TICAM2, of which LY96, S100A12, and TICAM2 are involved in inflammation (**Table 2**)  Obviously Changed Genes Identified by Comparing Pre- and Post-Isotretinoin Treatment in Acne Flare-Up PatientsSMIM3LY96CD52S100A12TICAM2TGIF2GATA2TUBB1ITGB3TADA2B
Genes (10): CD52 GATA2 S100A12 TADA2B TUBB1 LY96 TGIF2 ITGB3 SMIM3 TICAM2
